Paper: PMC12034227 (part 1 of 2)
Source: Rummagene, which extracts columns of genes from supplementary tables. Genes are given as human symbols even where the study used another organism, and not in the table's order.

Column: NIHMS2000751-supplement-2.xlsx-Sheet1-Human_gene_name
Genes (1379): AAAS, AACS, AARS1, AARS2, AATF, ABCD3, ABCE1, ABRAXAS1, ACAA1, ACAA2, ACACA, ACACB, ACAD9, ACADL, ACADM, ACADS, ACADSB, ACADVL, ACAT1, ACIN1, ACLY, ACO2, ACOT7, ACOT9, ACP1, ACSF2, ACSF3, ACSL3, ACTB, ACTBL2, ACTC1, ACTG1, ACTL6A, ACTN1, ACTN2, ACTN4, ADNP, ADRM1, ADSS2, AGPS, AHCTF1, AHCY, AHDC1, AHNAK, AIFM1, AIMP1, AKR1B1, ALDH18A1, ALDH1L2, ALDH2, ALDH6A1, ALDOA, ALYREF, ANAPC1, ANAPC2, ANLN, ANP32A, ANP32B, ANP32E, ANXA1, ANXA2, ANXA3, ANXA5, ANXA6, AP1B1, AP2A1, AP2A2, AP2B1, AP3D1, APEX1, APEX2, API5, APLF, APTX, AQR, ARCN1, ARIH1, ARPC2, ASNS, ATAD2, ATAD2B, ATAD3A, ATAD5, ATF7IP, ATIC, ATM, ATP2A2, ATP5F1A, ATP5F1B, ATP5PB, ATP5PO, ATP6V1A, ATP6V1B2, ATR, ATRX, ATXN10, AURKB, BAG6, BARD1, BAZ1A, BAZ1B, BAZ2B, BCAS2, BCLAF1, BEND3, BLM, BMS1, BNC2, BOP1, BRAT1, BRCA1, BRD2, BRD3, BRD4, BRIP1, BTAF1, BUB3, BUD31, BYSL, BZW1, C1QBP, CAD, CALD1, CALR, CAND1, CAND2, CANX, CAPRIN1, CARM1, CAT, CBX1, CBX2, CBX3, CBX5, CCAR1, CCAR2, CCNA2, CCNH, CCT2, CCT3, CCT4, CCT5, CCT6A, CCT7, CCT8, CD2AP, CDC37, CDC45, CDC5L, CDC73, CDCA5, CDCA7, CDCA7L, CDCA8, CDK1, CDK11B, CDK2, CDK7, CDK9, CDKN2A, CDYL, CEBPB, CEBPZ, CELF1, CENPC, CENPI, CENPV, CFDP1, CFL1, CHAF1A, CHAF1B, CHAMP1, CHCHD3, CHD1, CHD3, CHD4, CHD5, CHD6, CHD8, CHERP, CHRAC1, CHTF18, CHTOP, CKAP4, CLIC1, CLPX, CLSPN, CLTC, CMAS, CMPK1, CMTR1, CNN3, CNOT1, CNOT12, COL1A1, COL1A2, COLGALT1, COPA, COPB1, COPB2, COPG1, COPS2, COPS3, COPS4, CORO1C, CPNE1, CPNE3, CPNE5, CPOX, CPSF2, CPSF3, CPSF6, CPSF7, CPT2, CRIP1, CRNKL1, CROCC, CS, CSE1L, CSNK1A1, CSNK2A1, CSTF1, CTBP1, CTBP2, CTC1, CTDSPL2, CTNNA1, CTNNA2, CTNNB1, CTNNBL1, CTNND1, CTR9, CUL1, CUL4A, CUL4B, CUL5, CUX1, CWC22, CWC27, CWF19L1, CYFIP1, CYP51A1, DAP3, DARS1, DAXX, DAZAP1, DBT, DCLK1, DCLRE1A, DDB1, DDOST, DDX1, DDX17, DDX18, DDX21, DDX23, DDX24, DDX27, DDX31, DDX39A, DDX39B, DDX3X, DDX42, DDX46, DDX47, DDX5, DDX51, DDX52, DDX54, DDX56, DDX59, DDX6, DECR1, DEK, DHCR24, DHX15, DHX16, DHX36, DHX38, DHX9, DIDO1, DIS3, DKC1, DLAT, DLD, DLST, DNAH9, DNAJA1, DNAJA2, DNAJA3, DNAJC7, DNAJC8, DNAJC9, DNMT1, DNMT3A, DNPEP, DNTTIP2, DPF2, DRG1, DSCC1, DSP, DSTN, DTL, DUS3L, DYNC1H1, DYNLL1, EBNA1BP2, ECHS1, ECI1, ECPAS, ECT2, EDC4, EED, EEF1A1, EEF1A2, EEF1D, EEF1G, EEF2, EFTUD2, EHD4, EHMT1, EHMT2, EIF2S1, EIF2S2, EIF2S3, EIF3A, EIF3B, EIF3C, EIF3E, EIF3F, EIF3H, EIF3I, EIF3L, EIF4A1, EIF4A3, EIF4B, EIF4G1, EIF4H, EIF5A, ELAC2, ELAVL1, ELOA, EMD, ENO1, EP400, EPRS1, ESD, ESF1, ETF1, ETFB, EWSR1, EXO1, EXOSC10, EXOSC6, EZR, FADS2, FAM111A, FAM50A, FAN1, FANCA, FANCD2, FANCG, FANCI, FASN, FASTKD4, FASTKD5, FBL, FBLN2, FDPS, FEN1, FH, FKBP4, FKBP8, FLNA, FLNB, FLNC, FN1, FOXK1, FOXK2, FOXP1, FOXP4, FRG1, FRMD8, FSCN1, FTL, FTO, FTSJ3, FUBP1, FUBP3, FUS, FXR1, G3BP1, GALK2, GAPDH, GART, GATA6, GATAD2A, GATAD2B, GCAT, GCDH, GDI2, GFM1, GFM2, GINS1, GINS3, GINS4, GLS, GLUD1, GLYR1, GMPS, GNL1, GNL2, GNL3, GOT2, GPD2, GPI, GPT2, GRPEL1, GRWD1, GSN, GSTP1, GTF2B, GTF2E1, GTF2E2, GTF2F1, GTF2I, GTF3C1, GTF3C4, GTPBP4, H1-0, H1-1, H1-10, H1-2, H1-3, H1-4, H1-5, H1-6, H2AC1, H2AC21, H2AC4, H2AX, H2AZ2, H2BC1, H2BC10, H2BC11, H2BC15, H2BC17, H2BC18, H2BC3, H2BC5, H3C4, H4C15, HADH, HADHA, HADHB, HAT1, HCFC1, HDAC1, HDAC2, HDGF, HDGFL2, HDLBP, HEATR1, HEATR3, HELLS, HIBADH, HIBCH, HINT1, HIRA, HIRIP3, HMBOX1, HMG20A, HMGA2, HMGB1, HMGB2, HMGCS1, HMGN1, HMGN2, HNRNPA0, HNRNPA1, HNRNPA2B1, HNRNPA3, HNRNPAB, HNRNPC, HNRNPD, HNRNPDL, HNRNPF, HNRNPH1, HNRNPH2, HNRNPK, HNRNPL, HNRNPLL, HNRNPM, HNRNPR, HNRNPU, HNRNPUL1, HNRNPUL2, HP1BP3, HSD17B10, HSP90AA1, HSP90AB1, HSP90B1, HSPA1A, HSPA1L, HSPA2, HSPA4, HSPA5, HSPA8, HSPA9, HSPB1, HSPD1, HSPG2, HSPH1, IARS1, IARS2, IDH2, IFI16, IFRD1, IK, ILF2, ILF3, ILKAP, IMMT, IMPDH2, INCENP, INTS1, INTS11, INTS12, INTS13, INTS14, INTS2, INTS3, INTS4, INTS5, INTS6, INTS7, IPO4, IPO5, IPO7, IPO9, IRF2BP1, IRF2BP2, IRF2BPL, ITIH2, JUP, KARS1, KDM1A, KDM2A, KDM3A, KDM5A, KHDRBS1, KHSRP, KIF20B, KIF22, KIF23, KIF2A, KIF2C, KIF4A, KIFC1, KMT2B, KPNA2, KPNA3, KPNA6, KPNB1, KRT1, KRT13, KRT14, KRT15, KRT16, KRT17, KRT19, KRT2, KRT20, KRT4, KRT5, KRT6A, KRT7, KRT71, KRT72, KRT73, KRT74, KRT75, KRT76, KRT77, KRT79, KRT8, KRT84, KSR2, KXD1, LAMA5, LAMB1, LAMB2, LAMC1, LAP3, LARP7, LBR, LCOR, LDHA, LDHB, LDHC, LEMD3, LGALS1, LIG1, LIG3, LIG4, LMNA, LMNB1, LMNB2, LONP1, LPP, LRPPRC, LRRC59, LRWD1, LTBP1, LUC7L, LUC7L2, LUC7L3, LYAR, MACROH2A1, MACROH2A2, MAD1L1, MAOA, MAP4, MAPK1, MAPK3, MAPRE1, MAT2A, MATR3, MBD3, MBNL2, MCCC1, MCCC2, MCM10, MCM2, MCM3, MCM4, MCM5, MCM6, MCM7, MCMBP, MCPH1, MDC1, MDH2, MDN1, MED12, MED16, MED24, MEPCE, METAP1, MFAP1, MKI67, MLEC, MLH1, MMS22L, MMUT, MNAT1, MOGS, MORC2, MORC3, MORF4L1, MORF4L2, MPHOSPH8, MPST, MRE11, MRPL15, MRPL37, MRPL39, MRPL4, MRPS27, MRPS30, MRPS31, MRPS35, MRPS5, MRPS9, MSH2, MSH3, MSH6, MSN, MT-CO2, MTA1, MTA2, MTA3, MTAP, MTHFD1, MTHFD1L, MTREX, MYBBP1A, MYEF2, MYH10, MYH11, MYH9, MYL12B, MYL6, MYL6B, MYO1C, MYOF, NAA15, NACA, NACC1, NANS, NARS1, NASP, NAT10, NBN, NCAPD2, NCAPG, NCAPG2, NCAPH, NCAPH2, NCBP1, NCOA5, NCOR2, NDC1, NDUFS1, NEDD4, NEDD4L, NEDD8, NEFH, NELFA, NELFB, NELFCD, NELFE, NFIB, NFIC, NFIX, NFKB2, NHERF1, NHP2, NID1, NIFK, NIPBL, NLE1, NME1, NME2, NNT, NOC2L, NOC3L, NOC4L, NOL6, NOL7, NOL9, NOLC1, NONO, NOP14, NOP2, NOP53, NOP56, NOP58, NOP9, NPM1, NRDC, NSD2, NSD3, NSMCE3, NSMCE4A, NSUN2, NT5DC2, NUCKS1, NUCLEOLIN, NUMA1, NUP107, NUP133, NUP153, NUP155, NUP160, NUP188, NUP205, NUP214, NUP35, NUP43, NUP50, NUP54, NUP88, NUP93, NUP98, NUSAP1, NVL, NXF1, NXN, OAT, OGDH, OGDHL, OGT, ORC1, ORC2, ORC3, OSTC, OTUB1, OXCT1, P4HB, PA2G4, PABPC1, PABPC4, PABPN1, PAFAH1B2, PAICS, PARG, PARP1, PARP2, PARPBP, PBRM1, PBX1, PBX2, PC, PCBP1, PCBP2, PCBP4, PCCA, PCCB, PCK2, PCLAF, PCNA, PCOLCE, PCYT1A, PDAP1, PDCD11, PDCD6IP, PDHA1, PDHB, PDIA3, PDK1, PDK3, PDLIM5, PDLIM7, PDS5A, PDS5B, PDZD2, PEBP1, PEG3, PES1, PFAS, PFN1, PGD, PGK1, PGK2, PHAX, PHB1, PHB2, PHF14, PHF3, PHGDH, PHIP, PIAS1, PIAS2, PIAS4, PICALM, PIN1, PITRM1, PKLR, PKM, PLAA, PLEC, PLK1, PML, PMPCA, PMS1, PMS2, PNKP, POGZ, POLA1, POLA2, POLB, POLD1, POLD2, POLD3, POLE, POLE2, POLE3, POLH, POLR2A, POLR2B, POLR2C, POM121, POP1, PPA1, PPAN, PPIA, PPM1G, PPP1CA, PPP1CB, PPP1CC, PPP1R10, PPP1R8, PPP2R1A, PPP2R1B, PPP2R5C, PPP2R5D, PPWD1, PRC1, PRDX1, PRDX2, PRDX3, PRDX6, PREP, PRIM1, PRIM2, PRKACA, PRKAR1A, PRKCI, PRMT1, PRPF19, PRPF3, PRPF31, PRPF4, PRPF40A, PRPF6, PRPF8, PSIP1, PSMA1, PSMA3, PSMA4, PSMA6, PSMA7, PSMB4, PSMB6, PSMC1, PSMC2, PSMC3, PSMC4, PSMC5, PSMC6, PSMD1, PSMD11, PSMD13, PSMD2, PSMD3, PSMD4, PSMD5, PSMD7, PSME3, PSPC1, PTBP1, PTBP3, PTCD3, PUF60, PUM3, PUS7, PWP2, PYCR2, RAB10, RAB7A, RAC1, RACGAP1, RACK1, RAD18, RAD21, RAD50, RAE1, RALY, RAN, RANBP1, RANBP2, RANGAP1, RARS1, RAVER1, RBBP4, RBBP7, RBFOX2, RBM14, RBM15, RBM17, RBM19, RBM22, RBM25, RBM26, RBM28, RBM3, RBM39, RBM4, RBMX, RBMXL1, RBPJ, RCC1, RCC2, RCL1, RCOR1, RECQL, RECQL5, RFC1, RFC2, RFC3, RFC4, RFC5, RGS10, RHOC, RIF1, RMI1, RNASEH2A, RNASEH2B, RNF2, RNF20, RNF213, RNH1, RNPS1, RPA1, RPA2, RPA3, RPF2, RPL10, RPL10A, RPL11, RPL12, RPL13, RPL13A, RPL14, RPL15, RPL17, RPL18, RPL18A, RPL19, RPL21, RPL22, RPL23, RPL23A, RPL24, RPL26, RPL27, RPL27A, RPL28, RPL29, RPL3, RPL30, RPL32, RPL34, RPL35, RPL35A, RPL36A, RPL3L, RPL4, RPL5, RPL6, RPL7, RPL7A, RPL7L1, RPL8, RPL9, RPLP0, RPN1, RPP30, RPP38, RPRD1B, RPS10, RPS11, RPS13, RPS14, RPS15A, RPS16, RPS17, RPS19, RPS2, RPS20, RPS23, RPS24, RPS25, RPS27, RPS27A, RPS29, RPS3, RPS3A, RPS4Y1, RPS5, RPS6, RPS6KA4, RPS7, RPS8, RPS9, RPSA, RRBP1, RRP12, RRP1B, RRP9, RRS1, RSF1, RSL1D1, RTCA, RTCB, RTEL1, RTF1, RUVBL1, RUVBL2, S100A11, SAE1, SAFB, SAMHD1, SAMM50, SAP130, SARDH, SARNP, SART1, SART3, SBNO1, SCAF11, SCAF8, SCD, SCP2, SDHA, SEC23B, SEC31A, SEH1L, SENP3, SEPHS1, SEPTIN11, SEPTIN2, SEPTIN7, SEPTIN8, SEPTIN9, SERBP1, SERPINB4, SERPINH1, SET, SETX, SF1, SF3A1, SF3A3, SF3B1, SF3B2, SF3B3, SFPQ, SFR1, SGO1, SHMT2, SIMC1, SIN3A, SLC25A12, SLC25A3, SLC25A4, SLC25A5, SLF1, SLF2, SLTM, SMAD2, SMARCA1, SMARCA2, SMARCA4, SMARCA5, SMARCAD1, SMARCAL1, SMARCB1, SMARCC1, SMARCC2, SMARCD1, SMARCD2, SMARCE1, SMC1A, SMC2, SMC3, SMC4, SMC5, SMC6, SMCHD1, SMPD4, SMTN, SND1, SNRNP200, SNRNP70, SNRPB, SNRPD3, SNRPE, SNU13, SNW1, SP3, SPART, SPTBN1, SQSTM1, SRBD1, SRM, SRP14, SRRM1, SRRT, SRSF1, SRSF10, SRSF11, SRSF2, SRSF3, SRSF5, SRSF6, SRSF7, SSB, SSBP1, SSRP1, STAG1, STAG2, STIP1, STMN1, STOML2, STRAP, STT3A, SUB1, SUCLA2, SUCLG1, SUCLG2, SUMO1, SUMO2, SUMO3, SUN1, SUN2, SUPT16H, SUPT5H, SUPT6H, SUPV3L1, SUV39H1, SUZ12, SYMPK, SYNCRIP, TAF15, TALDO1, TARDBP, TARS1, TARS2, TCEA1, TCERG1, TCP1, TDP1, TEAD4, TERF2, TERF2IP, TEX10, TGM2, THBS1, THOC1, THOC2, THRAP3, THUMPD1, TIMELESS, TIMM44, TJP1, TJP2, TKT, TLE3, TLK1, TLK2, TLN1, TLN2, TMCO1, TMEM214, TMPO, TMTC3, TNPO1, TNPO3, TOMM34, TOMM70, TONSL, TOP1, TOP2A, TOP2B, TOP3A, TOPBP1, TOR1AIP1, TP53, TP53BP1, TPI1, TPM1, TPM3, TPR, TPT1, TPX2, TRA2A, TRA2B, TRAP1, TRIM27, TRIM28, TRIM33, TRIM5, TRIP12, TRMT1, TRMT10C, TRMT2A, TRRAP, TSEN34, TSLIG3B, TSR1, TTLL12, TUBA1A, TUBA1B, TUBA1C, TUBA8, TUBB, TUBB2A, TUBB2B, TUBB3, TUBB4A, TUBB4B, TUBB6, TUFM, TXN, TXNDC5, TXNL1, TXNRD1, U2AF1, U2AF2, U2SURP, UBA1, UBA2, UBB, UBE2I, UBE2N, UBE4B, UBLCP1, UBR5, UBTF, UFD1, UGDH, UHRF1, UHRF2, UIMC1, UMPS, UNG, UPF1, UQCRC2, USP1, USP15, USP37, USP39, USP48, USP5, USP7, UTP14A, UTP14C, UTP15, UTP20, UTP3, UTP6, VARS1, VCL, VCP, VDAC2, VEZF1, VIM, VRK1, VWA8, WAPL, WBP11, WDHD1, WDR1, WDR3, WDR36, WDR46, WDR48, WDR5, WDR70, WIZ, WRN, WT1, XAB2, XPA, XPO1, XPO5, XRCC1, XRCC5, XRCC6, XRN2, YEATS2, YLPM1, YTHDC1, YWHAB, YWHAE, YWHAG, YWHAH, YWHAZ, ZC3H11A, ZC3H4, ZFR, ZHX2, ZNF22, ZNF326, ZNF384, ZNF462, ZNF512, ZNF512B, ZNF516, ZNF518B, ZNF638, ZNF644, ZNF729, ZNF865, ZRANB2, ZRANB3, ZSCAN21, ZYX

Column: NIHMS2000751-supplement-3.xlsx-A_-_Tier_1-4-Human_gene_name
Genes (991): AARS1, AATF, ABRAXAS1, ACAT2, ACIN1, ACLY, ACTL6B, ACTN1, ACTN4, ACTR2, ADK, ADNP, AFG3L2, AHR, AIFM1, AK6, AKAP17A, AKR1A1, AKR1C3, AKT2, ALB, ALDH1L2, ALDH9A1, ALDOA, ALG6, ALKBH2, ALKBH5, AMBRA1, AMN, ANAPC1, ANAPC7, ANLN, ANP32B, ANP32E, ANXA1, ANXA3, ANXA5, ANXA6, AP3S1, APEX2, APLF, APOOL, APTX, ARCN1, ARFGAP1, ARGLU1, ARHGDIA, ARID1B, ARID2, ARID3A, ARID3B, ARID5B, ARL6IP4, ARL6IP6, ARPC5, ASB3, ASF1B, ASPM, ATAD2, ATAD2B, ATAD5, ATF1, ATF7IP, ATM, ATP5F1A, ATP5F1B, ATP5F1C, ATP6V1C1, ATPAF1, ATPAF2, ATR, ATRIP, AURKB, BACC1, BAG3, BAG5, BAG6, BAP1, BARD1, BAZ1B, BCAS2, BCCIP, BCLAF1, BLM, BNC2, BOD1L1, BRCA2, BRD2, BRD3, BRD4, BRD8, BROX, BTAF1, BUB3, BUD13, C1orf35, C1orf52, C5orf24, CALD1, CARNMT1, CASP14, CASP2, CBFB, CBX1, CBX2, CBX3, CBX4, CBX5, CCAR1, CCAR2, CCDC47, CCDC59, CCDC71, CCDC86, CCNA2, CCNK, CCT2, CCT3, CCT4, CCT5, CCT6A, CCT7, CCT8, CDC45, CDC7, CDCA7, CDK1, CDK2, CDKN2A, CDYL, CDYL2, CEBPB, CENPA, CENPB, CENPC, CENPF, CENPI, CENPK, CENPL, CENPN, CENPO, CENPQ, CENPT, CENPV, CFAP20, CFDP1, CGGBP1, CGNL1, CHAC2, CHAF1A, CHAF1B, CHD1, CHD1L, CHD6, CHEK1, CHEK2, CHMP4B, CHORDC1, CHTF18, CHTF8, CIAPIN1, CIT, CLIC1, CLSPN, CLTC, CMSS1, CNDP2, COPE, COPG1, COPS2, COX5A, CPNE1, CPSF2, CPSF4, CREBBP, CRK, CRNKL1, CS, CSE1L, CSNK2A1, CSTF3, CTBP1, CTBP2, CTC1, CTNNAL1, CTSD, CUL4B, CUL5, CUX1, CWC15, CWC27, CWF19L2, CYCS, DARS2, DCAF1, DCAF8, DCLRE1A, DCTN2, DCUN1D1, DDX18, DDX27, DDX41, DDX42, DDX46, DDX47, DDX49, DDX50, DDX54, DHTKD1, DHX16, DHX32, DHX35, DHX38, DHX9, DIRAS1, DIS3, DLGAP4, DMAP1, DNAI1, DNAJA2, DNAJB1, DNAJB6, DNAJC8, DNM1L, DNM2, DNMT1, DNPEP, DNTTIP2, DPF2, DPY30, DSCC1, DSG2, DSN1, DTL, DTYMK, DUS3L, DYNC1H1, DYNLL1, DYRK1A, ECPAS, ECT2, EHD4, EHMT1, EHMT2, EIF2AK2, EIF3B, EIF3C, EIF3F, EIF3I, EIF3L, EIF4A3, EIF4G1, ELAC2, ELAVL1, ELL, EMD, EMG1, ENO1, ENY2, ERCC1, ERCC4, ERCC6, ESCO2, ESD, ESF1, ESS2, ETHE1, EVPL, EXO1, EXOSC10, EXOSC6, EXOSC9, EYA4, FAF1, FAHD1, FAM111A, FANCA, FANCD2, FANCI, FANCL, FBXO3, FCF1, FDPS, FEN1, FHL1, FIGNL1, FIP1L1, FLYWCH1, FN1, FNBP4, FOXK1, FOXK2, FOXP1, FOXRED1, FPGT, FTO, FTSJ3, GAPDH, GATAD1, GATAD2A, GATAD2B, GCAT, GCDH, GCFC2, GEMIN4, GINS1, GINS2, GINS3, GINS4, GLO1, GMDS, GMFB, GMPS, GPATCH8, GPD1, GPR4, GPS1, GPX1, GRIN3A, GSN, GTF2B, GTF2E2, GTF2I, GTF3C4, GTPBP3, GTSE1, H2BC1, HADH, HAT1, HCFC1, HEATR1, HEATR3, HELLS, HINT1, HINT2, HIRA, HIRIP3, HLTF, HMCES, HNRNPDL, HNRNPF, HNRNPH2, HOXC10, HPCAL1, HSCB, HSPA4, HSPA4L, HSPB1, ICMT, IDH2, IGBP1, IK, IMP3, IMP4, INO80C, INTS1, INTS10, INTS11, INTS13, INTS14, INTS15, INTS4, INTS5, INTS6, INTS7, INTS9, IPO5, IPO7, IPO9, IRF2, IRF2BP1, IRF2BP2, ISCA1, JUP, KANK2, KBTBD6, KDM2A, KDM4B, KDM5C, KHDC4, KIF11, KIF22, KIF4A, KIFC1, KLF5, KMT5C, KPNA2, KPNA3, KPNB1, LAGE3, LAS1L, LDAH, LDB1, LEMD2, LEMD3, LGALS1, LIG1, LIG3, LIMD1, LIN54, LMNA, LMNB1, LMNB2, LRRC41, LUC7L3, LYAR, LYRM7, LYSMD2, LZIC, MAD1L1, MAD2L1, MAFG, MAP2K1, MAP2K7, MAPRE1, MARK3, MAU2, MBD3, MCL1, MCM10, MCM2, MCM3, MCM3AP, MCM4, MCM5, MCM6, MCM7, MCM8, MCM9, MCMBP, MCRS1, MDN1, MED1, MED12, MED17, MED23, MED24, MED8, MEF2D, METTL1, MFAP1, MFN1, MIER1, MIS12, MIS18BP1, MLF2, MLH1, MMS22L, MND1, MORC2, MPHOSPH6, MPHOSPH8, MPI, MPRIP, MPST, MRE11, MRM1, MRPL14, MRPL17, MRPL19, MRPL39, MRPL53, MRPS2, MRPS33, MRPS34, MRRF, MSH2, MSH3, MSH6, MTA1, MTA2, MTAP, MTG2, MTHFD1, MTO1, MTREX, MYBL2, MYL3, NACC1, NACC2, NAMPT, NANS, NARS1, NAT10, NBN, NCAPD2, NCAPG, NCBP1, NCOA5, NCSTN, NDC1, NDUFA6, NELFA, NELFB, NELFCD, NELFE, NES, NFIA, NFIC, NFKB2, NGDN, NKAP, NLRX1, NNMT, NOB1, NOC3L, NOC4L, NOL11, NOL7, NOL9, NOP2, NOP56, NOP58, NOP9, NOSIP, NPAT, NPM1, NR4A1, NRM, NSL1, NSMCE2, NSMCE3, NSMCE4A, NT5C2, NUB1, NUCLEOLIN, NUMA1, NUP35, NUP37, NUP50, NUP58, NUP62, NVL, NXF1, OAS3, OR1L3, ORC2, ORC6, OSTC, PAFAH1B2, PAICS, PAK1IP1, PARG, PARP2, PBX1, PCID2, PCLAF, PCNA, PCNP, PDCD4, PDE12, PDP1, PDS5B, PEBP1, PEF1, PELP1, PES1, PFKFB3, PFKL, PFKM, PFN1, PGAM1, PGD, PGK1, PGK2, PHAX, PHF6, PHIP, PHLDB2, PIAS1, PIAS2, PIAS3, PIAS4, PIN4, PKM, PLAA, PLRG1, PMPCB, PMS1, PMS2, PNKP, PNN, POGZ, POLA1, POLA2, POLB, POLD1, POLD2, POLD3, POLE, POLE2, POLE4, POLR1A, POLR1F, POLR1H, POLR2A, POLR2L, POLR3A, POLR3B, POLR3E, POM121, POR, PPIA, PPIE, PPIF, PPIG, PPIH, PPIL2, PPIL4, PPM1G, PPP1CB, PPP1CC, PPP1R10, PPP2R1A, PPP2R5D, PPP4C, PPP4R3A, PPP4R3B, PQBP1, PRCC, PRDX2, PRDX3, PREP, PREPL, PRIM1, PRIM2, PRKCQ, PRMT1, PRP4K, PRPF19, PRPF3, PRPF31, PRPF38A, PRPF4, PRPF8, PRSS23, PSMA5, PSMA7, PSMC1, PSMC3, PSMC4, PSMC6, PSMD11, PSMD13, PSMD3, PSMD4, PSMD5, PSMD7, PSMD8, PSME3, PSPC1, PTGR3, PTPA, PTRH1, PTRHD1, PUF60, PUM3, PUS1, PWP2, PZP, QKI, QRICH1, QSER1, RAD18, RAD50, RAD54B, RAD54L2, RAD9A, RAMAC, RANBP2, RARS1, RBBP4, RBBP7, RBBP8, RBM12, RBM15, RBM15B, RBM17, RBM7, RBM8A, RBPJ, RCOR1, RECQL5, REPIN1, REXO2, REXO4, RFC1, RFC2, RFC3, RFC4, RFC5, RFWD3, RIF1, RIN2, RING1, RMI1, RNASEH2A, RNASEH2B, RNASEH2C, RNF168, RNF20, RNF40, RNH1, RPA1, RPA2, RPL10A, RPL23A, RPL32, RPL5, RPP38, RPRD1B, RPRD2, RPS19BP1, RPS5, RPS6KA2, RPS6KA5, RPSA, RPUSD2, RREB1, RRN3, RRP9, RSF1, RSL1D1, RTCA, RTF1, RTF2, SAAL1, SAFB, SAMHD1, SAMM50, SAP130, SAP30, SAP30BP, SART3, SASS6, SBNO1, SCAF4, SCAI, SCLY, SCP2, SDE2, SEC23A, SEC24C, SENP1, SENP2, SENP3, SENP6, SEPHS1, SERPINB3, SERPINB8, SF3B3, SFSWAP, SH3YL1, SIMC1, SIN3B, SIRT1, SIX2, SIX4, SKP1, SKP2, SLC25A10, SLC25A3, SLF1, SLF2, SLX4, SMAD1, SMARCA1, SMARCA5, SMARCAD1, SMARCAL1, SMC1B, SMC2, SMC4, SMC5, SMC6, SMCHD1, SMNDC1, SMS, SMTN, SNRNP27, SNRNP40, SNRPC, SNRPE, SNW1, SNX3, SPAST, SPIN2A, SPOUT1, SPRTN, SRBD1, SRP68, SRP9, SRRM2, SSRP1, STAT3, STEEP1, STIP1, STK4, STOML2, STXBP1, SUCLA2, SUCLG1, SUCLG2, SUGP1, SUMO2, SUMO3, SUN1, SUPT16H, SUPT5H, SURF2, SUV39H1, SUV39H2, SYF2, SYMPK, SYNE2, TADA3, TAF4, TAF5L, TAF6L, TAF9B, TANC2, TARDBP, TARS1, TBCB, TBL1XR1, TBL3, TBPL1, TBPL2, TCEA1, TCEAL4, TCEANC2, TCF12, TCP1, TDP1, TEFM, TERF2IP, TEX10, TFAP4, THNSL1, THOC1, THOC5, THOC6, THUMPD1, TIA1, TIMELESS, TIPIN, TLE4, TLE5, TLK1, TLK2, TLN1, TMED10, TMEM209, TMEM41B, TMX4, TONSL, TOP2A, TOP2B, TOP3A, TOPBP1, TOR1AIP1, TOX4, TP53BP1, TPI1, TRHDE, TRIM24, TRIM25, TRIM27, TRIM28, TRIM33, TRIML2, TRIP12, TRMT1, TRMT10A, TRMT13, TRMT2A, TRMT61A, TRMU, TSEN34, TSLIG2, TSLIG3B, TSSC4, TUBA1A, TUBB, TWNK, TXNDC17, TXNDC9, U2AF1, U2SURP, UAP1, UBA1, UBE2I, UBE2V2, UBE4B, UBN2, UBQLN2, UBR7, UBTF, UCHL5, UFC1, UGDH, UHRF1, UHRF2, UIMC1, UNG, UPP1, USP1, USP22, USP28, USP34, USP37, USP48, USP5, USP7, UTP15, UTP18, UTP20, UTP3, UTP4, VCP, VEZF1, VPS26A, VRK3, WAC, WDHD1, WDR1, WDR18, WDR3, WDR33, WDR43, WDR48, WDR70, WDR74, WDR75, WDR82, WDR89, WIZ, WRNIP1, XPOT, XRCC1, XRCC3, XRCC5, XRCC6, YAP1, YEATS4, YME1L1, YTHDC1, YWHAH, YWHAZ, YY1, YY2, ZBED1, ZBTB33, ZC3H14, ZC3H4, ZC3H8, ZC3HAV1L, ZC3HC1, ZCCHC7, ZCCHC9, ZEB2, ZFC3H1, ZHX2, ZIC5, ZKSCAN8, ZMAT2, ZMYM1, ZMYND8, ZNF121, ZNF146, ZNF24, ZNF280B, ZNF3, ZNF316, ZNF32, ZNF326, ZNF35, ZNF362, ZNF384, ZNF462, ZNF516, ZNF518B, ZNF629, ZNF644, ZNF687, ZNF7, ZNF770, ZNF79, ZNF830, ZRANB3, ZSCAN29
